Source: Rummagene, which extracts columns of genes from supplementary tables. Genes are given as human symbols even where the study used another organism, and not in the table's order.

Genes (22): HLA-B, SERPING1, IRF7, IFITM1, LAMP3, IL4R, CMKLR1, IL19, TNFAIP3, S100A8, CD74, HLA-DRB3, ICAM1, LY96, TGFBI, CFB, CXCL1, STAT2, TAP1, MX1, TRAF5, CDKN1A
Column: fimmu-12-702755.nxml--Unnamed_0
Caption: 54 DEGs, 29 DEGs correlated with either OSDI, TBUT, or conjunctival staining score ( **Table 4**)  Spearman correlations with clinical symptoms (OSDI), Tear-break-up time (TBUT), and conjunctival (CJ) staining score were calculated using GraphPad Prism software using clinical data from all subjects (19 healthy controls and 7 SS KCS subjects). Out of 54 DEGs, only 29 of the upregulated DEGs showed a correlationCDKN1APRDM1HLA-BLAMP3MX1PSMB8TMEM173CFBCFIIL1R1IL2RGIL4RB2MBATFBST2CD74CXCL1HLA-AHLA-DMAHLA-DRB3IFI35IFITM1IRF7RARRES3TAP1TAP2TNFAIP3TNFSF13BPML

Genes (29): TNFAIP3, CDKN1A, BATF, IL2RG, CFB, PSMB8, IFI35, MX1, BST2, IRF7, PLAAT4, PML, LAMP3, CXCL1, CD74, HLA-B, STING1, TNFSF13B, TAP2, IFITM1, PRDM1, HLA-DRB3, CFI, IL4R, HLA-DMA, TAP1, IL1R1, B2M, HLA-A
Column: fimmu-12-702755.nxml--Genes

Genes (51): ICAM1, PLAAT4, CTSC, IL19, STING1, SERPING1, XBP1, BST2, PSMB8, MX1, S100A9, HLA-B, TNFSF13B, TAP1, BATF, PSMB9, IL2RG, TNFAIP3, IL1R2, LAMP3, DUSP4, STAT2, HLA-A, PML, LY96, CMKLR1, CFB, TGFBI, STAT1, IFIH1, CEACAM1, C2, IFITM1, IRF7, TRAF5, IFI35, BAX, IL1R1, IL4R, CDKN1A, B2M, CFI, S100A8, PRDM1, CXCL1, HLA-DRB3, CD74, PIGR, HLA-DMA, TAP2, MUC1
Column: Table_1.xlsx-Sheet1-Name
Caption: TAP1 ( Table 3 ). A complete list of DEGs can be found in **Supplementary Table 1**  Click here for additional data file

Paper: PMC8326832
